Gene lists read by software from the paper's tables and supplementary files (Rummagene). Names were converted to human gene symbols, whatever the organism studied; row order is not kept.

Genes (160): PGP, FAM3C, UGGT2, CUTA, JMJD8, MAN2B2, HIBADH, NLGN1, DDT, MAN2B1, CST3, CTSD, TIE1, SUSD5, PRSS23, NAGPA, LOX, NAGLU, FUCA2, SIRPA, ADGRG6, LDLR, PROS1, GAS6, CTSL, TPP1, SRGN, ROBO4, GLA, CDH2, RNASE1, ATP6AP1, TWSG1, PLTP, CDH5, NDNF, EPHB2, FLRT2, VWF, FSTL1, COL5A1, PLBD2, NOMO1, ADAM9, SPARC, ACP2, IQGAP1, PTPRG, PCDH1, ATRN, RIDA, HSPA13, AXL, NEU1, NEGR1, LTBP2, ADAM10, BCAM, PGF, IDS, GAA, HEXA, CD44, CADM4, BPHL, NAXE, IL33R, ACE, EFNB1, ADAM15, PTX3, NPC2, GATD1, SEMA6B, GM2A, DNASE2, EPHA4, CMPK1, PCDH10, CPQ, GGH, GALNS, MSRA, EPHB4, MMRN1, CCN2, CADM3, CTSC, BGN, ACY1, CCN1, NECTIN2, LYVE1, ESAM, PCDH12, GNS, ARSA, PROCR, RNPEP, DCBLD1, ICAM2, CTBS, ATP6AP2, PPT1, CD109, SERPINB9, CTSB, TIMP1, LMAN2, HAPLN3, MGP, NHLRC3, CSF1, EFEMP1, BTD, PRCP, PLOD1, SDF4, SEMA6C, SGSH, SERPINE1, JAM3, QPCT, MFAP2, PTK7, RNASE4, ESM1, CTSA, PVR, DKK3, ULBP2, B2M, MINPP1, NRDC, NAGA, DLG1, GATD3, CLN5, PLA2G15, JAG2, CDH13, PDCD1LG2, EFNB2, DPP7, TBCA, PTPRK, CTSZ, HEXB, ACYP1, FUCA1, ALCAM, NRCAM, LTBP1, COL4A2, SIAE, CD93, COL5A2, MSMP, LGMN, DAG1
Column: MOL2-16-3107-s004.xlsx-M_-_secreted_sig_molecules-HUVEC

Genes (66): CD82, CRELD2, AGA, SPARC, PI16, GALNS, ATRN, ARSA, DSG1, DPP7, QPRT, SORT1, ADAM10, EFNB1, ULBP2, LRP6, NPC2, ATP6AP1, ACYP1, B2M, BST1, GNS, ADI1, TIMP1, DNASE2, CADM4, CD28, HLA-C, NAGA, CALU, SERPINI1, CPVL, APLP2, QSOX2, DCD, NECTIN1, CTBS, RIDA, OGN, SUMF2, PTPRK, LRP8, PGP, CD6, DSG2, BTD, SEMA7A, ALCAM, ACY1, MAN2B2, CADM1, PSAP, CTSA, MAN2B1, RNASET2, NAXE, PTK7, ICAM2, CDH2, ENPP4, CST3, NCR3LG1, CD81, MYDGF, CD46, CALR
Column: MOL2-16-3107-s004.xlsx-M_-_secreted_sig_molecules-JURKAT

Genes (245): DNASE2, CPE, ATRN, PLXNB2, TIMP1, IL1RN, JAG2, CD55, IGF2R, NOTCH2, CHI3L1, FUCA1, EFNB2, QPRT, ACY1, VSIG4, LGALS3BP, LRP1, F11R, TNFRSF21, MELTF, TIE1, CLEC11A, PLXND1, IL6R, GNS, LMAN2, CD46, CD300A, CST3, CADM1, ADA2, PLXDC2, ICOSLG, IFI30, PLA2G15, NUDT9, FKBP9, GRN, CD109, NPC2, COL6A2, HEXA, SIGLEC7, ITGA4, TNFRSF1A, TPP1, SIRPB1, B2M, EML2, PTPRJ, CTSO, SPP1, ACP3, SDK1, FAM20C, GATD3, PECAM1, PRNP, ARSB, GAS6, HLA-C, CPQ, CLN5, GALC, SEMA4B, PTGDS, NAGLU, TNFRSF1B, CUTA, PVR, CTSD, THBD, LPL, ADAM10, PRCP, FLT3, DPP7, CTSH, MYDGF, MAN2B2, SIGLEC14, RNASE1, SERPINI1, CD84, ADGRL3, PRTN3, CTSC, CD33, PDCD1LG2, PGP, ICAM3, CD14, SRGN, CMPK1, DDT, SEZ6L2, LRRC25, PTPRG, TREM2, GPC4, NEU1, ECM1, IFNAR2, MANBA, PIGR, CTSL, ULBP2, IDS, SCG2, GLA, SDF4, CLSTN1, PRKCSH, DAG1, CTSS, MUCL3, MINPP1, CREG1, PPT1, SIGLEC9, GAA, HSPA13, CD163, CPD, PCDH7, CD300LF, MEGF8, LRP8, GALNS, FUCA2, HAVCR2, CPVL, ADGRL2, SEMA4A, PLBD2, GUSB, RIDA, SEMA4D, MSRA, LY96, ADAM9, CALR, SPINT1, MRC1, LY75, ALCAM, GBA1, NAGA, RNASET2, JAG1, SMPD1, MERTK, NOTCH1, COL6A1, ICAM1, SEMA7A, SLITRK4, AGA, CTSZ, FCMR, APLP2, NRCAM, GLB1, FCGRT, HEXB, CALU, GM2A, NECTIN2, CTBS, ATP6AP2, GNPTG, ADAMDEC1, SGSH, HIBADH, ASAH1, AOC1, PCDH11X, CSF1, CES1, CPM, LIPA, A2M, MILR1, PINLYP, SCPEP1, FCGR2A, CTSA, RNPEP, QSOX1, GGH, MRC2, PLXNA1, NID1, LAMC1, LDLR, GDF15, ACYP1, RNASE2, LOX, DSC2, VCAN, RTN4RL2, NHLRC3, TNN, FLRT2, CD93, SERPINB1, EFNB1, FCGBP, CDH2, OSCAR, PROS1, MMP9, SDC4, ROBO1, GATD1, NRDC, CHIT1, PSAP, CSF1R, SIAE, PROCR, SEMA4C, SORT1, SIRPA, TWSG1, PLAUR, CTSB, PTPRK, VCAM1, IDUA, SMPDL3A, PRG2, ARSA, BST1, MAN2B1, LILRB1, CD44, TGFBI, PCDHGC3, LILRB4, ADAM15, LAIR1, CRELD2
Column: MOL2-16-3107-s004.xlsx-M_-_secreted_sig_molecules-THP-1-MIL4_IL13

Genes (147): OAF, ADAMTS1, SCUBE2, GATD1, SCG3, LEFTY1, CDH13, SEZ6L, AGRN, PLXND1, GDF15, IGFBP7, SPON2, SEMA6B, LTBP1, PDGFRB, ERBB3, KLK13, COL4A2, IL6R, LAMA5, PLAU, ACY1, AGER, RNASE1, PDGFA, IGFBPL1, TXNDC16, NECTIN3, CHGA, PAM, COL22A1, MBTPS1, SERPINF1, ADAM22, ADAM17, NRDC, MMP9, TIMP4, PCDHGC4, QSOX1, SERPING1, CPXM1, EPHA1, COCH, LAMA1, BST1, NODAL, PCDHB15, SERPINE1, CMPK1, FSTL4, COL4A1, ESAM, PLXNA1, IGFBP2, C1R, KIRREL2, SPOCK1, RTN4R, APP, LRRC4B, RGMB, PTPRS, OS9, BCAN, EPHA2, COL1A2, MCAM, COL26A1, ROBO1, FN1, FGFR3, PCDHA6, FAT4, GPC1, NTNG1, PCDHB2, FBN2, ADAMTS8, FGF19, IL27RA, SRPX, CRLF1, TNN, OLFML3, LAMA2, RBP4, OPCML, FBN1, PCDHGC3, CSPG4, TNFRSF8, CD320, NELL1, TSKU, PCDH19, EFEMP1, RNPEP, MUCL3, ERVH48-1, PCDHA1, CA4, PXDN, CLSTN3, PCDHGA11, ECM1, GATD3, CTSV, SDF4, SDK2, NRP1, STC2, ISLR, COL1A1, TIMP2, SEMA4A, OLFM1, PLXNB2, IGFBP4, B4GALT4, PCDH12, ITLN2, TMEM132A, ALPG, MEGF8, FBLN2, MMP2, CD248, ELFN1, NPTX2, IGDCC3, CDH8, DCHS1, MAMDC2, HSPG2, SERPINE2, OSMR, LYPD3, OLFM2, PTPRF, DDR1, CRIPTO, ITLN1, DLL3, PCDHGB5, PCSK5
Column: MOL2-16-3107-s004.xlsx-O_-_common_in_ECs-2102EP_only

Genes (107): TMED3, CTSA, AMBP, EFNB2, ICOSLG, ERBB2, SGSH, KIRREL1, CRELD1, PPT1, GGH, CD81, RET, GAS6, FAM3C, CTSC, PROM1, CDH10, CTSD, SDK1, ASAH1, FUCA2, CST1, SMPDL3A, FGFR2, CBLN1, LUM, CTSZ, MAN2B2, NEU1, LSR, CD46, SMPDL3B, IFI30, F11R, ACYP1, PRCP, GPC6, PCOLCE2, LGR4, POFUT2, LRRN1, HEXB, ZPBP2, ATP6AP2, ADGRV1, FMOD, ULBP2, CTSB, IL1RAP, LRP1, PODXL2, PLBD2, GUSB, NTM, GLB1, SERPINC1, MAN2B1, FLRT3, GALC, HSPA13, CADM4, NCAM1, THY1, GLA, CDH6, TMEM25, NLGN4X, LRP8, PLA2G15, SCPEP1, PTPRM, CALU, CPD, TOR1B, ARSG, GAA, PLOD2, MINPP1, ADGRG6, SIRPA, NCAM2, A2M, CTBS, TPP1, FUCA1, ERAP1, CXADR, CLU, CACNA2D2, LBP, CES1, PRADC1, ENPP4, GINM1, HEXA, PAPPA2, ADGRL2, BCHE, PGA3, NAGA, LRG1, CPVL, ATP6AP1, IDS, EFNA5, SEMA6D
Column: MOL2-16-3107-s004.xlsx-O_-_common_in_ECs-NCCIT_only

Genes (163): CLSTN1, PCDHB5, LDLR, ROR1, CDCP1, IGSF1, MICB, PLTP, QPCT, CTSL, GNS, NELL2, NECTIN1, ADAM9, CADM1, CPE, ACAN, PRSS8, MANBA, NAGLU, EFNB1, ALCAM, SIAE, MEGF10, SORT1, ADAM10, IGLON5, SDC4, COL5A1, EXTL2, GPX3, MIA3, CDH2, EPHB2, DAG1, IGF2R, BCAM, PTPRJ, NRCAM, LMAN2, SERPINI1, CSF1, ICAM1, SPARC, EPHA4, DCBLD2, NPC2, TNC, PCSK9, PROCR, DCBLD1, SEZ6L2, JAG1, NLGN2, VWA1, SPP1, VASN, CELSR2, LRIG2, SEMA3A, FAT1, DKK3, ADGRL1, ERVMER34-1, COL18A1, CDH3, PCDH1, GPLD1, FGFR1, CD55, DNASE2, HAPLN3, FSTL1, ADGRG6, UNC5B, LOXL2, PTK7, NECTIN2, TWSG1, LGALS3BP, CD109, FLRT2, NLGN1, LAMB1, EDIL3, CACHD1, C1RL, NID1, AGA, SEMA4D, JAM3, C1S, VCAN, LRP4, PVR, FBLN1, FURIN, HGFAC, PROS1, AXL, ANTXR1, CD44, HAPLN1, SEMA4B, NLGN4X, SEMA7A, PLXDC2, COL6A1, TIMP1, APLP2, LINGO1, PLOD3, EPHB4, SPINT1, ACP3, SUSD5, ENPP2, PLXNB1, NID2, DSC2, GBA1, MFGE8, EPHA7, BTD, NEO1, GM2A, JMJD8, SEMA6C, MFAP2, ADGRL2, TYRO3, OC90, ACE, LRP6, GALNS, CDH1, CDHR1, SEMA4C, RNASET2, NHLRC3, PTPRK, CST3, SEMA6A, PTGFRN, FREM2, IGSF3, CDH4, LGMN, MELTF, EPHB3, B2M, MASP1, L1CAM, PCDH18, PTPRZ1, SORL1, PLOD1, TNFRSF21, IGSF8, ATRN, PTPRG, LAMC1, DSG2
Column: MOL2-16-3107-s004.xlsx-O_-_common_in_ECs-2102EP_NCCIT

Genes (61): LAMA5, NCSTN, FGFR3, C1QTNF6, ADAM22, VNN2, JAG2, SCPEP1, QPRT, APOD, LRP5, CLEC11A, FRAS1, ITGB4, A2ML1, SEMA6D, ITGA6, AGRN, NOTCH2, PLOD1, TIMP2, SLC39A14, CD276, NEO1, ERVW-1, NRDC, GFPT2, ERAP1, LAMA1, MSLN, MET, MMP14, ITGA5, NUP210, EPCAM, EGFR, MPZL1, PROM2, CD47, PCDHA5, FREM2, LAMP2, PGP, ERBB2, MMP2, EFEMP1, TSPAN14, MMP19, PVR, MICB, CRLF1, DDT, NOMO2, PLEKHH3, ACHE, DSC2, CTSV, CLSTN1, PMEL, MUC1, PODXL2
Column: MOL2-16-3107-s004.xlsx-P_-_common_in_CC-JAR_only

Genes (104): PCDHGA2, PCDHGA3, TIMP1, MELTF, EPHA4, CLMP, SGSH, ADAMTSL4, LRP8, CTSA, NUDT9, GPC1, LRP10, TNFRSF1B, CDH8, CELA1, LGR4, ERV3-1, PCDHGB4, PSG3, CD81, HAPLN3, SORL1, CES1, LAIR2, JAM3, CTSD, DSC3, PCDHB13, CCDC126, ARSA, ROR2, ERVH48-1, ADGRL2, SEMA5A, SPINT2, PAM, RNASET2, H6PD, EML2, VEGFA, PCDHGA11, CGA, TXNDC15, FNDC1, FBLN2, C1S, KLK8, CRISPLD2, CUTA, AMIGO2, GATD1, ITIH5, ACAN, SOD3, KLK6, PCDHGA10, PSG2, PCDHB11, FBLN5, LRFN1, CALU, CTSB, PTK7, MYDGF, TINAGL1, CRELD1, ADAMTS1, PLAUR, NID1, PCDHB16, PSG4, ADAM9, TMED3, AXL, ERVFRD-1, NENF, EFNA5, SPRING1, PRSS23, QSOX1, EFNA4, COL4A1, BAMBI, NAGLU, GRN, HLA-C, FN1, ATP6AP1, CD59, GDF15, DKK3, PDGFRB, CRELD2, CGREF1, TNFRSF1A, ROR1, SGCE, KREMEN1, COL5A1, CD274, FKBP9, L1CAM, HSPG2
Column: MOL2-16-3107-s004.xlsx-P_-_common_in_CC-JEG-3_only

Genes (229): MAN2B1, ADAM15, LGALS3BP, ACP3, FGFR1, GUSB, NECTIN1, ICOSLG, MINPP1, SEMA4C, CPM, VLDLR, ERBB3, CELSR2, NCAM1, ADGRL1, ACP2, ACY1, ERVV-1, ALPG, IGSF8, PRSS22, PTPRG, SERPINI1, MXRA8, B2M, MBTPS1, AGA, CST6, CD55, SERPINE1, EXTL2, TYRO3, PPT1, IDS, PRSS8, EFNB1, GALNS, PTPRJ, LAMC1, ENG, SDK1, CADM4, MFAP5, ITFG1, CDH1, JMJD8, FGFR2, GLB1, PCDHB8, IL1RAP, PRADC1, SEMA7A, CGB1, LTBP1, NEU1, MAN2B2, SPINT1, APP, PLOD3, HEXA, LYPD3, ALPP, DGCR2, IGSF3, NHLRC3, PCDHGB1, CST3, PCDHB2, SMPDL3A, NECTIN3, VWA1, DCBLD1, TNFRSF21, PLXNA1, MANBA, GPLD1, SEZ6L2, LRP1, PLBD2, NECTIN2, IGF2R, BTD, CTSZ, PLA2G15, HGFAC, ADGRG1, DSG2, GBA1, PCDHGB5, SDC4, PGC, ECM1, FAM3C, NAGA, DAG1, LRP2, LAMB1, PTPRK, CDH5, LGMN, GAA, TWSG1, DCBLD2, ASAH1, LDLR, EPHA1, VASN, SDK2, ADGRL3, NECTIN4, HEXB, ROBO1, CD46, PLXNB2, ADGRG6, ESAM, RNPEP, CDH3, APLP2, MEGF8, HAVCR1, SORT1, NAGPA, PLXDC2, ADAM17, NRXN3, SIL1, CMPK1, PLBD1, PCDHA11, ISM2, BCAM, CA12, ATRN, SERPINB9, HAPLN1, PPT2, PCDHA6, PTPRU, ATP6AP2, FUCA1, CTSH, EPHB3, COL4A2, GNS, SMPDL3B, DDR1, SIAE, CD320, CSF1R, TPP1, PLTP, FSTL3, ENDOU, GM2A, BGN, CTBS, EFNB2, LRP6, CSF2RA, SDF4, CTSL, PSG9, CTSC, PTPRF, ICAM1, LSR, TGFBR3, PGF, CPD, CADM1, PLXNA3, PLXNB1, CPVL, PRCP, PLXND1, FURIN, PCDHA4, GAS6, LIPA, CELSR1, GPC4, GINM1, GGH, SPARC, FAT2, EPHB4, CRIM1, ARSB, LMAN2, PTPRM, EFNA1, PLXNA2, F11R, FOLR1, NOTCH1, GLA, CLN5, SEMA4B, MCAM, SERPING1, HSPA13, IL6ST, PCDHA12, LOXL2, DNASE2, MANSC1, POFUT2, PROS1, TCTN3, FBLN1, QSOX2, PRTG, MERTK, SEMA6A, PCDH1, TBCA, SEMA4D, SUCO, FUCA2, SPON2, TMEM132A, PROCR, IFI30, ADAM10, NPC2, SEMA3A, LRIG2
Column: MOL2-16-3107-s004.xlsx-P_-_common_in_CC-JAR_JEG-3

Genes (24): NAXE, NECTIN2, GALNS, HGFAC, GM2A, CLMP, ADAMTS1, DSG1, PLXDC2, CGREF1, ADAM15, CST6, EDIL3, BCHE, FAM3C, DDT, SERPINI1, RNASET2, SELENOM, GGH, NRCAM, ATP6AP1, PVR, PLXND1
Column: MOL2-16-3107-s004.xlsx-Q_-_common_in_fibroblasts-MPAF_only

Genes (167): SERPINE1, SEMA3B, PTGDS, SEMA4B, IGFBP4, C4A, JMJD8, COL5A2, IL1RAP, ADGRD1, SVEP1, PAM, OLFML2A, FN1, NT5E, CA12, CD44, SPON2, TNFRSF11B, TMEM25, LAMA4, LTBP1, PPT2, PLOD3, MOXD1, MMP2, CEMIP, SERPINF1, DPP7, RCN3, COL1A1, LOXL1, DKK1, LAMB2, ALCAM, NRDC, TIMP3, DCBLD1, SEMA3A, NEGR1, F10, H6PD, GPC6, TPP1, NAGLU, DCBLD2, COL1A2, POSTN, EMILIN1, MBTPS1, TFPI, SERPING1, OGN, P3H1, LRP1, OAF, CRLF1, MYDGF, CD14, FAM20A, NOTCH2, QSOX1, MAN2B1, MRC2, COL6A2, DCN, RGMB, ITGA2, ABHD14A, ITIH5, HEXA, RECK, PSG2, OSMR, CTHRC1, EPHB6, TIMP2, COL6A3, OMD, LRP6, SDF4, PTK7, CCDC80, NLGN2, FBLN2, IGF2, FKBP9, IGFBP7, PLXNB2, CD248, PRCP, PCDHGC3, CDH13, FSTL3, SECTM1, TNC, CD276, CTSA, FAT4, THBS1, FKBP10, COL6A1, SERPINE2, PLBD2, JAG1, PROCR, TINAGL1, PSG3, GAS1, CES1, CDH11, ENG, LAMC1, COL12A1, PCDHGA12, PCOLCE, HLA-B, C4B, CPA4, CALU, TPBG, FBN1, PODN, PDGFRA, PCDHGA11, PSG1, GRN, ARSB, LIPA, NLGN1, PLAUR, HLA-A, FGFR1, ICOSLG, FKBP14, SPOCK1, ITGA4, MINPP1, PTGFRN, COL5A1, TFPI2, OLFML3, ERAP1, PSG4, CDH6, IGFBP5, SUMF1, BMP1, ITGA5, GINM1, LOXL3, GPC1, FBN2, SIRPA, SERPINB1, CD109, NRP1, PDGFRB, CTSC, SEMA5A, SERPINB2, PKHD1, TGFBI, CD59, TGFBR3, NAGA, FKBP7
Column: MOL2-16-3107-s004.xlsx-Q_-_common_in_fibroblasts-HVHF2_only

Genes (118): SPARC, CLN5, SMPDL3A, KAZALD1, HSPA13, SDC4, MASP1, DNASE2, DAG1, IGFBP6, APOD, FMOD, HAPLN1, ADAM9, EPHA4, PLA2G15, BGN, C1R, MXRA8, LGMN, IGFBP3, PTPRK, PCSK9, CDH2, PTPRM, MEGF8, ADAMTSL1, HSPG2, CSF1, GLA, RNASE4, CNTN3, CTSO, PCDH18, NBL1, PLTP, AXL, QPCT, FBLN5, HAPLN3, CSPG4, IL6ST, NTM, SOD3, SIAE, NID1, VASN, C1S, SEMA7A, NHLRC3, CST3, EFEMP1, ATP6AP2, CRIM1, PCDHGA10, RNPEP, NID2, COL15A1, OLFML2B, DKK3, DPT, B2M, FLRT2, MFAP2, IDS, SGSH, LOXL2, A2M, GAS6, ANTXR1, ADAM10, CLSTN1, CTSL, ENPP2, LOX, CPE, ARSA, PTPRG, MFGE8, GUSB, TIMP1, PTX3, TWSG1, FST, CLEC11A, MANBA, FBLN1, PRSS23, CPQ, MAN2B2, ECM1, PDCD1LG2, PI16, BST1, MFAP4, CCN1, CTSB, ULBP2, GNS, ACAN, LGALS3BP, C1RL, BTD, NPC2, ATRN, PSG5, CTSZ, CCN2, FUCA2, FSTL1, MFAP5, ISLR, AGA, VCAN, CTBS, PLOD1, EFEMP2, PROS1
Column: MOL2-16-3107-s004.xlsx-Q_-_common_in_fibroblasts-MPAF_HVHF2

Genes (95): FN1, COL4A1, FGFR3, CPQ, CTSB, FRAS1, PRSS23, CPXM2, NRP1, DPEP3, NBL1, LAMB2, BST1, RNASE1, FLRT3, PXDN, ADAMTS1, EML2, QPRT, CUTA, QSOX1, PDGFC, FBLN2, SUSD2, EFEMP1, RTN4R, PROM1, TXNDC16, FBLN5, PTPRS, THBS1, MRC2, P4HA2, GFRA1, SLITRK4, TACSTD2, KIT, ELFN1, SGSH, SERPINA3, PGP, CSPG4, CNTNAP3, COL26A1, GATD1, GPX4, CTSO, GPC1, C1R, CD248, A2M, SLITRK2, ICAM3, PCSK5, CRHBP, FAM20A, COL1A2, OSMR, LAMA5, PLOD2, MSRA, PCDH20, ERAP1, LAMA4, CNTN1, FKBP9, ALPL, CRELD2, PGAP6, CTSA, LARGE2, CLEC11A, IL6R, CACNA2D2, MMP2, CD81, LRRC4B, ANGPTL4, PODXL2, SERPINE2, IPO11, SOD3, TIMP2, NRDC, DCHS1, CLSTN3, TLL1, SERPINF1, FAM20C, SPRING1, CSH2, RTN4RL2, GALC, PSAP, PCDH7
Column: MOL2-16-3107-s004.xlsx-R_-_common_in_all_GCTs-SEM

Genes (28): SEMA6C, JAG1, FAT1, JAM3, CSF1, IGLON5, EPHB2, PTPRZ1, MASP1, ADGRL2, FREM2, NLGN2, MEGF10, ERVMER34-1, NELL2, NLGN1, EDIL3, ANTXR1, TNC, EPHA4, CD44, PCDH18, FLRT2, MFGE8, HAPLN3, AXL, PCDHB5, CDHR1
Column: MOL2-16-3107-s004.xlsx-R_-_common_in_all_GCTs-EC

Genes (83): CST6, GINM1, PSG9, PCDHGB5, PLXNB2, CELSR1, COL4A2, CD320, SMPDL3B, SPON2, PLXND1, QSOX2, PCDHA11, ISM2, MAN2B2, ARSB, HEXB, CA12, NAGA, ALPG, SMPDL3A, HAVCR1, ERBB3, ADGRL3, NECTIN3, ERVV-1, CLN5, CSF2RA, TPP1, LRP2, PRSS22, PGF, PCDHA6, NCAM1, ALPP, DGCR2, TCTN3, PLXNA3, PCDHA12, BGN, PTPRF, PCDHB8, FSTL3, PCDHGB1, NOTCH1, EFNA1, ACY1, GLA, CSF1R, CMPK1, ADGRG1, MANSC1, MXRA8, ADAM15, PPT2, PCDHB2, PCDHA4, CTSH, ENG, VLDLR, LYPD3, ITFG1, ENDOU, SUCO, CPM, FAT2, POFUT2, PRADC1, HEXA, PPT1, ACP2, NRXN3, SIL1, PGC, CGB1, FOLR1, PRTG, IL1RAP, CDH5, LIPA, NAGPA, IFI30, SERPINE1
Column: MOL2-16-3107-s004.xlsx-R_-_common_in_all_GCTs-CC

Genes (104): RPN2, GANAB, ERP29, ATP6AP1, SEC31A, PPIB, FKBP2, ERO1A, FKBP10, FXR1, GLS, PDIA6, SMARCA4, TXNDC5, GLG1, SSR4, M6PR, HSPA5, SDHA, DNAJB11, PRKCSH, SUMF2, ATP13A1, PDIA3, CAPNS1, TMED2, HSD17B11, ZNF207, IQGAP1, TM9SF3, PPP1CA, P3H2, DHRS7, ARSL, HYOU1, TMEM165, ERLEC1, CALU, POGLUT2, NDUFS3, SAR1A, TMX1, TMED7, TMED9, EMC1, SLC39A14, ITGB1, DDX17, RETSAT, TM9SF2, NCLN, RCN2, COLGALT1, LAMP1, EPCAM, MYDGF, MLEC, CNPY2, GFPT1, CANX, GATD3, ITGA6, HSP90B1, LRPAP1, APOB, PFKP, ITGAV, MANF, PRDX4, NCSTN, PCYOX1, NOMO2, LMAN1, GDF3, PDIA5, MRPS22, HIBADH, UGGT1, ERP44, BSG, APOO, RCN1, CCDC47, PDIA4, DNAJC3, TMED10, BAG6, P4HB, EPHA2, TBL2, TM9SF4, ERLIN2, RPS27L, SSR1, DDOST, UTP4, TMX2, P4HA1, CRTAP, NUP210, ABCB7, RPN1, MYBBP1A, ITGA5
Column: MOL2-16-3107-s004.xlsx-R_-_common_in_all_GCTs-YST

Genes (50): PTK7, PLOD1, ACAN, DKK3, COL5A1, GPX3, IGSF1, ENPP2, SPP1, ROR1, C1RL, SORL1, LINGO1, COL18A1, NRCAM, QPCT, SUSD5, MICB, COL6A1, C1S, CPE, FSTL1, CACHD1, CDH4, ACE, NAGLU, PCSK9, RNASET2, VCAN, UNC5B, PTGFRN, NID2, LRP4, CDH2, CDCP1, PVR, ALCAM, EPHA7, NID1, OC90, NLGN4X, MELTF, NEO1, CD109, L1CAM, ADAM9, CLSTN1, TIMP1, MFAP2, MIA3
Column: MOL2-16-3107-s004.xlsx-R_-_common_in_all_GCTs-SEM_EC

Genes (56): RNPEP, PLXNA1, SERPING1, CTSZ, GGH, ATP6AP2, SDK1, TBCA, NECTIN4, MCAM, ADAM17, APP, ROBO1, ICOSLG, PLBD1, IL6ST, GUSB, MAN2B1, PRCP, HSPA13, FUCA1, TMEM132A, CTBS, IDS, PLBD2, SDF4, ESAM, PLA2G15, MINPP1, FUCA2, MERTK, PTPRM, CRIM1, FGFR2, CD46, MBTPS1, EFNB2, ASAH1, EPHA1, SDK2, PTPRU, SERPINB9, MEGF8, CADM4, GPC4, CTSC, LTBP1, MFAP5, NEU1, GAS6, LRP1, DDR1, PLXNA2, TGFBR3, CPVL, ECM1
Column: MOL2-16-3107-s004.xlsx-R_-_common_in_all_GCTs-SEM_CC

Genes (18): SEMA4C, DCBLD1, EXTL2, GPLD1, ACP3, GM2A, PLXDC2, ICAM1, CD55, IGSF3, SEMA3A, PLXNB1, ADGRL1, VASN, B2M, SEMA7A, HGFAC, ADGRG6
Column: MOL2-16-3107-s004.xlsx-R_-_common_in_all_GCTs-EC_CC

Genes (7): P3H1, CALR, PODXL, SDF2L1, CXADR, CTSD, SERPINH1
Column: MOL2-16-3107-s004.xlsx-R_-_common_in_all_GCTs-SEM_YST

Genes (58): EPHB3, SPINT1, CTSL, LGMN, EPHB4, BTD, NECTIN2, LGALS3BP, TNFRSF21, SPARC, SORT1, PROS1, FGFR1, TWSG1, PTPRK, MANBA, NHLRC3, NPC2, ATRN, SERPINI1, SEMA4B, PLTP, FBLN1, LAMC1, CDH1, CST3, PCDH1, LRP6, IGSF8, DCBLD2, HAPLN1, ADAM10, APLP2, CELSR2, LAMB1, EFNB1, DAG1, GALNS, CADM1, GBA1, LOXL2, JMJD8, SEZ6L2, SEMA6A, LRIG2, PTPRG, SDC4, PRSS8, FURIN, NECTIN1, BCAM, DNASE2, SIAE, SEMA4D, CDH3, AGA, VWA1, PTPRJ
Column: MOL2-16-3107-s004.xlsx-R_-_common_in_all_GCTs-SEM_EC_CC

Genes (7): PLOD3, GNS, DSG2, LDLR, IGF2R, PROCR, TYRO3
Column: MOL2-16-3107-s004.xlsx-R_-_common_in_all_GCTs-SEM_EC_CC_YST

Genes (14): PTPRK, CST3, TIMP1, GNS, ADAM10, ARSA, B2M, ULBP2, CTBS, DNASE2, CDH2, NPC2, ATRN, MAN2B2
Column: MOL2-16-3107-s004.xlsx-S_-_common_in_microenvironment-Fibroblasts_HUVEC_JURKAT_THP-1-MIL4_IL13

Genes (89): CELSR2, EPHB3, PTPRU, CLSTN3, PODXL2, FLRT3, NECTIN4, RTN4R, DPEP3, PGAP6, TACSTD2, LRP4, CSH2, LAMA5, FGFR3, IGSF1, CDH1, CNTN1, COL4A1, L1CAM, FGFR2, LINGO1, SUSD2, PROM1, P4HA2, CXADR, ADAM17, VWA1, TLL1, CRHBP, PCDH20, LSR, TMEM132A, CDH4, PCSK5, PODXL, PXDN, COL18A1, NLGN4X, PTPRS, PRSS8, SEMA6A, LAMB1, COL26A1, DDR1, ELFN1, GPX4, PDGFC, MIA3, LRIG2, CACNA2D2, SERPINA3, SLITRK2, DCHS1, EPHA1, CNTNAP3, TXNDC16, SDK2, ANGPTL4, APP, CACHD1, UNC5B, FRAS1, LRRC4B, EPHA7, ALPL, GFRA1, NEO1, PLBD1, SERPINH1, CPXM2, CDH3, SDF2L1, FURIN, MICB, GPX3, OC90, TYRO3, CDCP1, MCAM, KIT, IGSF8, ROR1, SORL1, PLXNA2, IPO11, LARGE2, SPRING1, PLOD2
Column: MOL2-16-3107-s004.xlsx-T_-_GCT_specific-Specific_only_in_GCT_cell_lines_not_detectable_in_any_microenvironmental_component

Genes (44): LAMB1, CELSR2, OC90, NELL2, EPHA7, LINGO1, IGSF8, LRIG2, FAT1, IGLON5, CDH4, PRSS8, CACHD1, CDCP1, CDH3, ADGRL1, NEO1, EXTL2, MIA3, CDHR1, GPX3, MEGF10, ERVMER34-1, FURIN, PCDHB5, IGSF3, FREM2, GPLD1, SORL1, MICB, LRP4, IGSF1, PTPRZ1, SEMA6A, PLXNB1, UNC5B, CDH1, EPHB3, NLGN4X, L1CAM, TYRO3, COL18A1, ROR1, VWA1
Column: MOL2-16-3107-s004.xlsx-T_-_GCT_specific-Unnamed_1

Genes (74): EPHA1, ERBB3, PRSS8, LRIG2, GPLD1, NCAM1, IGSF8, LSR, ITFG1, ISM2, MANSC1, CDH3, DGCR2, ALPG, PCDHGB5, ADAM17, EFNA1, PGC, TYRO3, PTPRF, MCAM, POFUT2, EXTL2, FGFR2, ADGRG1, PLXNB1, ENDOU, EPHB3, SIL1, DDR1, PCDHA4, PRADC1, APP, FURIN, PTPRU, SDK2, SUCO, CELSR2, HAVCR1, PLBD1, CGB1, NECTIN4, SEMA6A, PCDHB8, SMPDL3B, ERVV-1, NRXN3, PSG9, PRTG, IGSF3, PLXNA2, PCDHA11, CELSR1, CDH1, LRP2, LAMB1, TMEM132A, LYPD3, TCTN3, PRSS22, NECTIN3, ALPP, ADGRL1, FAT2, PCDHA12, CSF2RA, VWA1, PCDHB2, PCDHA6, PCDHGB1, CD320, PLXNA3, FOLR1, VLDLR
Column: MOL2-16-3107-s004.xlsx-T_-_GCT_specific-Unnamed_2

Genes (100): PRDX4, LMAN1, TMED2, ZNF207, HSP90B1, UTP4, TM9SF2, EMC1, PCYOX1, P4HA1, GLS, TBL2, MRPS22, ERLIN2, GLG1, ERO1A, SSR4, P3H2, BAG6, LAMP1, PODXL, CAPNS1, NDUFS3, UGGT1, TMEM165, PDIA5, LSR, DDOST, TMED7, BSG, EPCAM, ARSL, SLC39A14, PPIB, DNAJC3, PPP1CA, GFPT1, RCN1, APOO, MLEC, SDF2L1, ITGAV, DNAJB11, PDIA4, GDF3, CANX, COLGALT1, TXNDC5, HSD17B11, M6PR, TM9SF3, RETSAT, LRPAP1, PDIA6, SSR1, ERLEC1, TYRO3, ABCB7, NCSTN, MYBBP1A, ERP44, SMARCA4, NOMO2, NCLN, NUP210, TMED10, RPN1, SAR1A, TMX1, FKBP2, CNPY2, ATP13A1, RPN2, DHRS7, TM9SF4, PFKP, P4HB, TMED9, MANF, SEC31A, PDIA3, RPS27L, POGLUT2, CXADR, SDHA, ITGB1, ERP29, TMX2, DDX17, RCN2, GANAB, ITGA6, HSPA5, CRTAP, APOB, CCDC47, HYOU1, SERPINH1, FXR1, EPHA2
Column: MOL2-16-3107-s004.xlsx-T_-_GCT_specific-Unnamed_3

Genes (18): L1CAM, LINGO1, LRP4, MICB, MIA3, NEO1, GPX3, SORL1, CACHD1, EPHA7, IGSF1, CDCP1, NLGN4X, COL18A1, ROR1, UNC5B, CDH4, OC90
Column: MOL2-16-3107-s004.xlsx-T_-_GCT_specific-Unnamed_7

Genes (12): EPHA1, APP, PLBD1, MCAM, PLXNA2, FGFR2, DDR1, PTPRU, ADAM17, NECTIN4, SDK2, TMEM132A
Column: MOL2-16-3107-s004.xlsx-T_-_GCT_specific-Unnamed_8

Genes (5): PLXNB1, GPLD1, IGSF3, ADGRL1, EXTL2
Column: MOL2-16-3107-s004.xlsx-T_-_GCT_specific-Unnamed_10

Genes (11): CELSR2, PRSS8, IGSF8, LAMB1, EPHB3, CDH1, CDH3, VWA1, FURIN, LRIG2, SEMA6A
Column: MOL2-16-3107-s004.xlsx-T_-_GCT_specific-Unnamed_13

Genes (42): FGFR3, ALPL, SLITRK2, SERPINA3, CNTNAP3, FLRT3, PCDH20, CLSTN3, PGAP6, IPO11, PTPRS, PCSK5, ANGPTL4, PODXL2, LARGE2, ELFN1, TXNDC16, CACNA2D2, COL26A1, DPEP3, CPXM2, TLL1, GFRA1, PROM1, CNTN1, KIT, CRHBP, LAMA5, GPX4, COL4A1, FRAS1, LRRC4B, PLOD2, PDGFC, CSH2, RTN4R, P4HA2, SUSD2, SPRING1, PXDN, DCHS1, TACSTD2
Column: MOL2-16-3107-s004.xlsx-T_-_GCT_specific-Unnamed_16

Genes (10): FAT1, PCDHB5, CDHR1, ERVMER34-1, NELL2, QPCT, MEGF10, PTPRZ1, IGLON5, FREM2
Column: MOL2-16-3107-s004.xlsx-T_-_GCT_specific-Unnamed_17

Genes (44): LYPD3, SMPDL3B, PLXNA3, PGC, NECTIN3, LRP2, ALPP, PCDHB2, TCTN3, PTPRF, PCDHB8, ERBB3, SUCO, NRXN3, PRTG, POFUT2, PCDHA6, DGCR2, NCAM1, SIL1, PRSS22, ADGRG1, CGB1, CELSR1, CSF2RA, PCDHA4, MANSC1, ENDOU, PCDHA12, PCDHA11, EFNA1, FAT2, PCDHGB1, ITFG1, CD320, HAVCR1, ERVV-1, ALPG, VLDLR, PSG9, PCDHGB5, PRADC1, FOLR1, ISM2
Column: MOL2-16-3107-s004.xlsx-T_-_GCT_specific-Unnamed_18

Genes (94): HSP90B1, SLC39A14, P3H2, POGLUT2, DHRS7, TBL2, APOO, P4HA1, TM9SF2, TMED7, CANX, RETSAT, LRPAP1, SMARCA4, NCSTN, HYOU1, TMEM165, BAG6, PRDX4, TXNDC5, CAPNS1, UGGT1, ARSL, SEC31A, MLEC, MRPS22, TMX1, CCDC47, NCLN, TMED10, ERP44, RPN1, TMX2, M6PR, CNPY2, MANF, EMC1, GLS, ZNF207, TMED9, PPIB, CRTAP, SAR1A, GANAB, FXR1, EPCAM, TMED2, ITGB1, RPS27L, LAMP1, GLG1, RPN2, SSR1, DNAJC3, FKBP2, ERLEC1, MYBBP1A, BSG, ITGA6, EPHA2, TM9SF4, GFPT1, COLGALT1, GDF3, PFKP, NUP210, DDOST, RCN2, ATP13A1, TM9SF3, ABCB7, P4HB, ERP29, RCN1, ERO1A, UTP4, PDIA3, NOMO2, PDIA5, SDHA, HSPA5, SSR4, PCYOX1, DNAJB11, HSD17B11, ITGAV, LMAN1, APOB, PDIA4, PPP1CA, ERLIN2, NDUFS3, PDIA6, DDX17
Column: MOL2-16-3107-s004.xlsx-T_-_GCT_specific-Unnamed_19

Genes (20): DPT, IGFBP3, IGFBP6, PDCD1LG2, COL15A1, KAZALD1, MFAP4, CNTN3, FST, CCN2, EFEMP2, OLFML2B, PI16, PTX3, ADAMTSL1, ISLR, PSG5, RNASE4, LOX, CCN1
Column: MOL2-16-3107-s004.xlsx-U_-_Microenvironment_specific-Specific_only_in_microenvironment_component_not_detectable_in_any_GCT_cell_line

Genes (34): LYVE1, PCDH10, NDNF, PTX3, ROBO4, PCDH12, LTBP2, CADM3, MSMP, RIDA, RNASE4, MMRN1, TIE1, CCN2, BPHL, ICAM2, DLG1, SRGN, DPP7, COL5A2, PDCD1LG2, ESM1, CD93, NOMO1, LOX, MGP, UGGT2, VWF, CDH13, IL33R, NAXE, CCN1, NEGR1, SEMA6B
Column: MOL2-16-3107-s004.xlsx-U_-_Microenvironment_specific-Unnamed_1

Genes (13): NCR3LG1, ADI1, OGN, PI16, DSG1, CD82, DPP7, CD6, RIDA, DCD, CD28, ICAM2, NAXE
Column: MOL2-16-3107-s004.xlsx-U_-_Microenvironment_specific-Unnamed_2

Genes (67): PCDH11X, MMP9, VSIG4, AOC1, MRC1, TIE1, PINLYP, COL6A2, LY96, HAVCR2, SCG2, PRTN3, SIGLEC14, CD300LF, LPL, ITGA4, CHIT1, IL1RN, SERPINB1, SIGLEC7, LRRC25, SMPD1, PECAM1, CD300A, SEMA4A, PRNP, THBD, SRGN, CTSS, FCGRT, PTGDS, SIGLEC9, PRG2, TREM2, LY75, CD14, TGFBI, FCGBP, FCMR, PDCD1LG2, LILRB4, OSCAR, FLT3, GNPTG, CD84, CD93, MUCL3, LILRB1, CREG1, LAIR1, RNASE2, CHI3L1, ADA2, IDUA, DPP7, SIRPB1, CD163, IFNAR2, FCGR2A, LOX, VCAM1, RIDA, PIGR, ADAMDEC1, CD33, MILR1, PCDHGC3
Column: MOL2-16-3107-s004.xlsx-U_-_Microenvironment_specific-Unnamed_3

Genes (86): FAS, HGF, IL13, FGF9, TNFSF18, IL16, CCL17, GDNF, VEGFA, IGFBP3, TNFRSF1B, IL3, BMP4, TIMP1, FLT3LG, KITLG, TIMP2, IGF1, CXCL9, CCL8, EGF, ANG, FGF6, IGFBP4, TNFRSF10C, CCL28, CXCL5, CCL7, CXCL6, ICAM1, CXCL13, CXCL1, CCL26, CCL3, CCL2, CCL27, MIF, VEGFD, TNFSF14, BMP6, IL11, IL15, XCL1, CXCL12, IGFBP6, TNFRSF1A, TNFRSF18, IGFBP2, BTC, PPBP, IL5, TNFRSF10D, IL4, CCL19, CCL4, TPO, IGFBP1, CCL25, CCL22, CCL18, CCL20, OSM, IL2, FGF4, IL10, TNFRSF11B, CNTF, CCL13, CCL15, CCL23, BDNF, IL7, CCL1, NTF4, CXCL11, CXCL8, CCL5, CCL11, IL6, CCL16, FGF7, IL17A, CCL24, ICAM3, NGF, NTF3
Column: MOL2-16-3107-s004.xlsx-V_-_Cytokine_array-TCam-2; MOL2-16-3107-s004.xlsx-V_-_Cytokine_array-2102EP; MOL2-16-3107-s004.xlsx-V_-_Cytokine_array-JAR; MOL2-16-3107-s004.xlsx-V_-_Cytokine_array-1411H; MOL2-16-3107-s004.xlsx-V_-_Cytokine_array-THP-1-MIL4_IL13; and 3 more

Genes (510): ATP5F1B, TCN2, ACTN4, PTK7, CST3, CAPS2, RUVBL1, EHMT2, IPO9, COL9A2, FASN, PLXND1, CKB, TKT, RPL10, SORT1, SEMA7A, NALF2, IFI30, PHF23, LPL, CACHD1, FMOD, PSAT1, HYOU1, HSPG2, B4GAT1, LY6G5C, CTHRC1, PUF60, CBS, SPP1, LUM, COL1A1, MAN2A1, GGCT, ASNS, NAGLU, FURIN, P4HB, ZNF8, VWF, LAMA5, WBP2, CFL1, B4GALT1, LRP1, RPL8, MIF, SEMA6A, CD276, COL4A6, COCH, ACAT1, NEU1, CAND1, EPHA1, PVR, USP14, PC, FN1, LDHA, RAD23A, PPP1CB, STIP1, PFAS, S100A6, CPNE9, FBLN5, LYPLA2, CTH, LMAN2, POU4F3, RCC2, TNKS, ALPG, HSPB1, PKM, CCT2, TOMM40L, NRBP1, L1CAM, XKR5, GPI, GGH, UBR4, ATP6V1A, MRPL40, PSMA6, RRBP1, CDC42, U2AF2, ARHGDIA, NPEPPS, BLVRB, LAMB1, TPP1, BANF1, FBLN1, GLRX3, PLTP, TXNDC12, IRAG2, VAT1, TXNDC17, NRDE2, GDI2, ASAP2, TIMP1, NECTIN1, KIF6, ESD, NAGA, MMP2, CTTN, DAG1, IDI1, FKBP9, CHAMP1, SIAE, FNDC1, CLIC4, PEBP1, TNPO1, CTSC, JUP, ACAN, NUCLEOLIN, DIDO1, PRSS8, HDGF, COL4A5, CD93, PLS3, DNAJB11, HSPD1, DSG2, FGFR3, TANGO2, TPI1, NAPRT, UBA1, ICAM1, PDIA3, GALNT2, PGLS, LDHB, PI16, DYNC1I2, CSTB, ISLR, EIF3B, PEPD, TRIM28, CA2, ATP6V1B2, EFEMP1, ESS2, EPHB3, MAN2B1, CTSD, FRRS1, NUDT5, IDS, DDX21, PLXNB2, ME1, HNRNPAB, CSMD3, ACO1, UGGT2, EIF4A1, PPIL1, CCT4, CDH2, HNRNPL, COL4A3, ARHGDIB, RPIA, ISM2, LGALS1, CLSTN1, ISYNA1, POLR1G, GANAB, CHI3L1, PRKCSH, HNRNPDL, FDPS, TIA1, STRAP, AP2B1, EEF1G, ILF2, HNRNPF, BLTP3A, EIF3I, CSE1L, GBE1, RTN1, DCHS1, DCN, NPC2, POLB, XPO1, CYRIB, HSPA4, COL4A2, PLOD1, UBE2L3, COL13A1, CLTC, CD9, PPIF, MAP3K14, HNRNPD, SNRPG, BLMH, PCBP1, CLN5, PSMD3, SEC23B, NHLRC3, OAT, CDH5, SORL1, RANBP9, GSN, SF3B4, VCP, EEF1A1, C5, PRKCB, NASP, SMARCAD1, MASP1, F13B, BGN, PRAG1, GART, DDX1, C1S, ALPL, ACO2, PREP, PRDX6, PPM1B, ATIC, CD55, CTSA, NPM1, SET, CAPZA1, CLIC1, SNRPA, VCL, LOX, ELOB, LGALS3BP, CTSL, MEGF8, GSK3A, IDH1, PSMD14, C1R, RACK1, PGD, LRTM3, CTNNB1, ARHGAP1, SRGN, PTPRF, RPSA, CADM1, SUPT16H, MECP2, NLE1, HSPA1L, LAMA1, SDCBP, MYBPC3, ANPEP, NRCAM, ADH5, PXDN, ENPP2, DDAH2, SRCIN1, ILF3, EWSR1, COL2A1, ADAMTS2, CS, ERFE, GAS6, PAICS, LRP2, DKK3, DDR1, HPX, DDB1, MDH1, USP5, PSMA1, LRP6, FBLN2, QPCT, FST, HP, SRM, VCAN, GM2A, PSAP, PGAM1, PRDX1, CNIH1, LMTK1, CRKL, GAPDH, PSMB5, ALDOA, IGFBP3, FAT2, NID1, TUBB8, MINPP1, KHDRBS1, MFGE8, COPA, IGFBP6, ROR1, MTX1, EEF2, KARS1, NAV3, MYL6, COL9A3, PCDH1, COL8A1, SERPINB1, GOT2, LACTB2, XPNPEP1, ABCA1, TTC21A, ERVFRD-1, PARK7, BCAM, CD248, COL6A1, RBBP7, COL4A1, SDF4, PTPRK, GOT1, TNC, TPP2, ATRN, SH3BGRL3, GSR, CHIT1, TYRO3, NAXE, TNFRSF11B, PTPRD, C1QBP, VASN, RNPEP, FLNB, CNN3, DGCR2, RBBP4, G6PD, SGSH, SIGLEC14, GAA, A2ML1, ALCAM, THOP1, VWA1, EPHB4, ERP29, NSA2, IQGAP1, LSR, GPRC5B, GNS, APEH, MRC2, CDH4, UCHL1, PCSK9, IPO5, TXNL1, HSP90AA1, BMP2, CPVL, SOBP, IGF2R, ENO1, COL5A1, SLC5A1, PCMT1, CSPP1, TENM3, SCRN2, CAT, TTN, NAP1L1, GRK1, LAMC1, NHSL3, DPP7, ABHD14B, ERP44, GMPPB, CST1, KPNB1, BDP1, PTX3, ACAT2, ZNF200, TLN1, ALAD, ZFHX2, ATXN2L, COPB1, TRIP10, EFNB1, A2M, CNDP2, LAMA4, FBN1, SEMA4C, LAP3, HPRT1, MPND, APOD, CNTN1, LIPA, CALR, PPM1F, DNMT3L, NIT2, COL18A1, ZSCAN26, FSCN1, SLC25A48, SKP1, PIF1, ACTN1, PFN1, AIFM1, TUBB3, OXA1L, SPARC, ECM1, LYPLA1, DBI, GALNT7, ADA, CTSS, HEXA, PRPF8, ACP3, IGFBP5, DSC2, PROS1, CCN1, SEMA4B, CCM2L, PGK1, GLO1, TNN, COL1A2, IK, FLNA, WDR1, ILRUN, PCNA, CCN2, CDH1, ATP1B3, NAMPT, BCAT1, RAB36, GUSB, CEMIP2, DLD, VPS51, PPIA, FABP4, PPP2R1A, AHCY, COL3A1, FUCA2, FOLR1, PRDX3, UROD, ENO3, PPT1, KMT2C, FKBP4, SCUBE2, FKBP10, FH, CANX, COL26A1, AK2, LGMN
Column: MOL2-16-3107-s004.xlsx-W_-_Oxidation_P-Gene_names

Genes (262): CAND1, BCAM, NHSL3, CDH1, BGN, CBS, HSPA9, WDR1, KMT2C, UGP2, CHAMP1, GOT1, MFAP5, COL18A1, RNPEP, GNS, MDH1, NHLRC3, NPEPPS, DPYSL2, FUCA2, FREM2, PC, PLTP, MXRA8, GART, VCL, SF3B3, KPNB1, SPINT1, HNRNPL, ANP32B, NAGK, CNIH1, CPA4, YWHAE, SOD1, HNRNPF, SCLT1, SS18L2, IGF2R, COL1A2, NIP7, COL5A1, ALDOA, CTNNB1, GSN, ASAP2, RBBP7, PFN2, LGMN, COL4A3, ACAA2, TMC5, AIFM1, CFL1, MTAP, SPARC, NRDE2, CTSC, UGGT2, PI16, RRBP1, CD109, RACK1, FH, NAPA, PRKCB, UBA1, ACAT2, PRDX1, PPIC, TXNRD2, LDHA, TPI1, VCP, PSAP, CALR, GAA, B4GALT1, FN1, EFEMP2, LMAN2, STK35, ISOC1, PSMB7, HNRNPU, GLA, GRK1, MELTF, FSTL1, AP1B1, VWA1, NRCAM, EIF2B1, COL4A1, GGCT, PCDH1, COL1A1, MEMO1, COL6A1, PCBP1, SERPINH1, BKGD, KIF6, FABP5, PRKCSH, FKBP4, MECP2, PFAS, ZNF8, LCP1, FAT2, GAS6, LAMB1, PEBP1, ALPP, TIMP1, ENO1, HP, ENO2, PARK7, G6PD, PA2G4, SNRPA, CAPZA1, LUM, ADH5, TUBA1C, AHCTF1, GM2A, MTPN, LAMC1, FOLR1, IPO7, CCT8, PLEC, HSPD1, NPC2, AK2, TTN, COL2A1, GPI, GPC3, ZPR1, PLOD1, PGD, SERPING1, PPIL1, MASP1, LDHB, SRGN, UROD, GLOD4, NUCLEOLIN, CLTC, PFN1, GSTP1, DAG1, CAPS2, ILF3, FBLN2, CTSD, XPO1, SOBP, PEPD, LRP2, FABP4, ZSCAN26, VPS51, DSC2, GDI2, EFEMP1, ZNF200, ANPEP, COL4A2, PGK1, IRGM, HNRNPD, SRM, GALNT1, FSCN1, HSPA4, CAPZB, ADAMTS2, VIM, DDB1, MSL3, IPO5, AAMDC, CSPP1, HIBCH, CALU, PRSS8, DDX21, PROS1, CALR3, MAP3K14, DSG2, GANAB, PPT1, PHF23, ZNF774, ACTG1, FLNB, P4HB, MYBPC3, ILRUN, LIPA, DCN, CPVL, PTK7, ISG15, PINLYP, EEF2, CKB, PKM, PRPF38B, TXN, POFUT4, GLO1, IDH1, C1GALT1C1, SMARCAD1, TXNRD1, SLC25A48, PGAM1, C1R, ALPG, CUL3, PCNA, LAP3, ME1, HMGB1, MAN2A1, CCT7, ACTB, GGH, HSPA8, CNN3, FDPS, TFRC, DDAH1, CS, COL3A1, SIAE, A2M, HNRNPH2, DPP3, IFI30, ASAH1, SERPINC1, TCN2, GAPDH, XPNPEP1, PTPRK, EGFLAM, SEMA4C, GALNT7, DPP7, TTC21A, CTSB
Column: MOL2-16-3107-s004.xlsx-X_-_Oxidation_K-Gene_names

Paper: PMC9441004 (part 3 of 4)
